Paper: PMC4045758
Gene lists read by software from the paper's tables and supplementary files (Rummagene). Names were converted to human gene symbols, whatever the organism studied; row order is not kept.

Column: pone.0098653.s003.doc-0-Module; pone.0098653.s004.doc-0-Module
Caption: one specific TF and all of its first-layer targets (Details of CNV-ICC-TRN shown at **Table S2**)  Full list of 33 regulatory modules of CNV-ICC-TRN. (DOC)  Click here for additional data file
Genes (33): PSG1 POU3F2 NFYB ESR1 AHR XBP1 TFAP2B NFKB2 DAND5 ZSCAN1 BAX STAT5B TBP HNF4A STAT3 BACH2 RFX1 MZF1 ARNT YY1 ELK1 PAX5 NFIC USF1 PATZ1 STAT1 CEBPA E2F1 TFAP2A MYCN MAX CREB1 SP1
